Source: Rummagene, which extracts columns of genes from supplementary tables. Genes are given as human symbols even where the study used another organism, and not in the table's order.

Genes (13): SMAD4 APC GNAS FBXW7 KRAS CHEK2 BRAF PCBP1 NRAS PGM5 PIK3CA TP53 TRIM48
Column: pgen.1008572.s012.xlsx-Supplementary_table_3-Supplementary_table_3_Significance_of_enrichment_of_each_mutation_hotspot_in_the_different_POLE_mutants
Caption: Fig 5A and **S3 Table**  Significance of enrichment of each mutation hotspot in the different POLE mutants.(XLSX)  Click here for additional data file

Paper: PMC7018097
